Paper: PMC9334245
Gene lists read by software from the paper's tables and supplementary files (Rummagene). Names were converted to human gene symbols, whatever the organism studied; row order is not kept.

Column: 1349-7235-61-1987.nxml--Gene
Caption: of the rare variants identified in these patients are shown in Tables 2 and **3**  List of Rare Variants on Cardiomyopathy-related GenesPLNPKP2MYH6TTNPRKAG2RBM20FKTN
Genes (7): FKTN MYH6 PKP2 PLN PRKAG2 RBM20 TTN
